Paper: PMC12521519
Source: Rummagene, which extracts columns of genes from supplementary tables. Genes are given as human symbols even where the study used another organism, and not in the table's order.

Column: 41531_2025_1062_MOESM1_ESM.pdf-0-Unnamed_0; 41531_2025_1062_MOESM1_ESM.pdf-0-Gene
Genes (27): C1orf54 TNFRSF8 MAPK9 CAMP ABCC3 TMTC1 DNAH8 NPR3 VMP1 SLC7A11 OLIG2 COQ7 TCN1 RNF149 CD1E LMBRD2 HMHB1 CERS6 MS4A3 CD300LD BOD1L1 ULK2 TGFB2 MKX EHF HDAC7 SFN

Column: 41531_2025_1062_MOESM1_ESM.pdf-1-Unnamed_0
Genes (17): LETM2 SLC22A4 CREB5 LRRC4 FCGR2A NRBF2 ST6GALNAC2 RASSF3 VMP1 NSUN7 GLT1D1 RNF149 FRAT2 BMX SLC49A4 HSPA6 MME

Column: 41531_2025_1062_MOESM1_ESM.pdf-1-Gene
Genes (16): LETM2 FCGR2A VMP1 FRAT2 RNF149 NRBF2 LRRC4 CREB5 SLC49A4 HSPA6 BMX RASSF3 SLC22A4 NSUN7 ST6GALNAC2 MME

Column: 41531_2025_1062_MOESM1_ESM.pdf-2-Unnamed_0; 41531_2025_1062_MOESM1_ESM.pdf-2-Gene
Genes (31): FCGR2A LETM2 CAMP MME SLC7A11 MKX CD300LD ULK2 DNAH8 LRRC4 TCN1 CD1E RNF149 BOD1L1 TMTC1 LMBRD2 NSUN7 OLIG2 VMP1 EHF ABCC3 COQ7 MAPK9 NPR3 MS4A3 SLC22A4 ST6GALNAC2 CERS6 NRBF2 SFN TGFB2
